Source: Rummagene, which extracts columns of genes from supplementary tables. Genes are given as human symbols even where the study used another organism, and not in the table's order.

Genes (11): ACTB, CCNB1, CLCF1, GAPDH, GATA2, IL17A, KLF2, MKI67, PCNA, PLIN1, SP1
Column: 41598_2025_20099_MOESM4_ESM.docx-0-Genes; 41598_2025_20099_MOESM4_ESM.docx-0-Reference

Paper: PMC12534465
